Paper: PMC7846797
Source: Rummagene, which extracts columns of genes from supplementary tables. Genes are given as human symbols even where the study used another organism, and not in the table's order.

Column: 41467_2021_20979_MOESM6_ESM.xlsx-SACS1_H3K4m1_H3K4me2-UNIQUE_GENES
Caption: exons are slightly more enriched in 5mC and histone acetyl marks, such as H2AK5ac, H3K1**4**  Supplementary Data 4
Genes (107): ACD, ALDOA, ALKBH7, ANKLE1, ANKRD11, APH1A, ARL16, ATG16L2, ATG4D, ATN1, BCAR1, BCL7C, CDT1, CFL2, CHD4, COL1A1, CREB3L4, DDX41, DGKA, DIXDC1, DOCK6, DPH2, DRAP1, DRC4, EEPD1, EFEMP2, EIF3G, FAM131A, FBXO2, FIBP, FUT1, GALE, GALT, GAPDH, GSTM2, GTPBP3, HIRIP3, HMGB2, INO80B, IP6K2, JMJD4, KAZALD1, KRTCAP2, LRRC57, LTBR, MEIS3, MLX, MMP11, NAGS, NDUFB10, NHSL3, NRCAM, OBSL1, OGFOD2, PAF1, PCK2, PEX11B, PFDN6, PGAP6, PIMREG, PLSCR3, PNPLA2, PPFIA3, PRDX5, PRPF40B, PRXL2B, PSMC4, PSRC1, PUSL1, PYCR1, RAB26, RAB34, RASSF7, RCOR2, RELA, RNF123, RNF31, RPLP0, RPS13, RPS2, RPUSD1, RPUSD3, SEMA6C, SERPING1, SHMT2, SIPA1, SNX22, SP1, SRSF5, SRSF6, SYTL1, TARBP2, TBKBP1, TMED1, TMEM25, TPI1, TRIP10, TROAP, TRPT1, UBXN1, UNC45A, VPS9D1, ZBTB25, ZFAND2B, ZFPL1, ZNF276, ZNF747

Column: 41467_2021_20979_MOESM6_ESM.xlsx-SACS2_H3K9me3_5mC_Included-UNIQUE_GENES
Caption: exons are slightly more enriched in 5mC and histone acetyl marks, such as H2AK5ac, H3K1**4**  Supplementary Data 4
Genes (80): ACOT8, ADAMTS9, ADGRE2, AMIGO3, ANGPTL4, ARAP3, ATP8B2, BIRC2, CAPN3, CAPS2, CCDC142, CEP192, CIT, CLCN6, COPA, CR2, CTNNB1, CTRL, DALRD3, DHX16, DMXL1, DNAH1, DNHD1, EIF4G2, EIF4G3, ELAPOR1, ELOVL1, FN1, FRMD5, GCN1, GMPPB, IQGAP3, IREB2, ITGAM, JAK3, KCTD13, KDM3A, KIF1A, KIF20A, LAMC1, LRIG1, LRP4, MAT2A, MCM5, NAV1, NUCLEOLIN, PDGFRA, PIK3CA, PLCD1, PLXNA1, PNP, POGZ, PPP1R10, PRKAG1, PRMT5, PRPF8, PTK7, PTPN23, PTPRS, SESN2, SET, SIRT4, SRCAP, STARD7, TADA3, TBC1D9, TJP1, TNKS, TRIM22, UROD, USP19, WDR55, XPO1, ZBTB35, ZFHX4, ZMYM6, ZNF154, ZNF266, ZNF512B, ZNF649

Column: 41467_2021_20979_MOESM6_ESM.xlsx-SACS3_H4K20me1_H4K91ac-UNIQUE_GENES
Caption: exons are slightly more enriched in 5mC and histone acetyl marks, such as H2AK5ac, H3K1**4**  Supplementary Data 4
Genes (91): ABCC5, ABCD4, ACLY, ADD1, APLP2, ARAP1, ARRB1, BAIAP2, CABIN1, CAMKK1, CAMTA2, CRTC2, CTNND1, DYSF, FOXM1, FOXP1, FRMD8, FYRD1, GIT2, GSTZ1, HDAC11, IFFO1, IFT122, ILF3, INPP5K, ITGA7, ITPR1, KIF21B, KLC1, KLHDC4, MACF1, MAP4K4, MARK2, MED24, MGRN1, MKNK1, MRTFA, MTA1, MTMR3, MVK, MYO18A, MYO1B, NAPB, NBEAL2, NDUFB8, NEDD4L, NF2, NMT2, NREP, PABPC1L, PAPLN, PCBP2, PDK1, PKP4, PML, PPP3CB, PRC1, PRELID3B, PVR, RAPGEF6, RASAL2, SCN8A, SEC31B, SEMA3F, SFXN4, SGSM2, SGSM3, SLC24A1, SLC46A1, SLC50A1, SLC6A9, SMARCC2, SMARCD1, SMTN, SPATA7, SYNRG, TEAD2, TFDP1, THUMPD2, THYN1, TRAIP, TRIM9, TSC2, TUBG2, UBAP2L, UBP1, UNC5B, VWCE, ZDHHC16, ZFYVE21, ZNF827

Column: 41467_2021_20979_MOESM6_ESM.xlsx-SACS4_H4K20me1_H3K79me2-UNIQUE_GENES
Caption: exons are slightly more enriched in 5mC and histone acetyl marks, such as H2AK5ac, H3K1**4**  Supplementary Data 4
Genes (81): ABI2, ACOX1, ATF2, BCL2L11, BLOC1S6, BRD9, CCDC66, CCNY, CHID1, CHKB, CPSF7, CSDE1, DICER1, DYNC1I2, E2F6, EIF4A2, EXTL2, FAAP20, GPATCH8, HELLS, HIKESHI, HNRNPC, HNRNPD, HNRNPDL, HNRNPLL, HYLS1, ICMT, IGF2BP2, INTS7, KHK, MDM2, MLLT10, MRPL42, MYO5C, NAXD, NDEL1, NUP35, PHC3, PIGG, PMM2, PPA2, PSMC3IP, R3HCC1L, RAD51AP1, RBM25, RBM38, RBM39, RSBN1, RTCA, SEC24D, SETD4, SLC4A7, SLC67A2, SMARCE1, SNRPN, SRP14, SRRM1, SRSF11, STAT1, STX5, SUCLA2, TLK1, TMEM123, TMEM39A, TMX3, TNRC6A, TP53BP1, TPM3, TPST2, TRIM36, UBE2G2, UGGT1, UQCC1, UQCC6, USP46, VPS26A, WAC, XPNPEP1, ZFAND4, ZNF521, ZNF638

Column: 41467_2021_20979_MOESM6_ESM.xlsx-SACS5_H3K9me3_5mC_Excluded-UNIQUE_GENES
Caption: exons are slightly more enriched in 5mC and histone acetyl marks, such as H2AK5ac, H3K1**4**  Supplementary Data 4
Genes (46): ABHD17A, ACSS2, ALDH3A2, AMFR, CACHD1, CACNA2D3, CAMTA1, CAPRIN2, CDC42BPA, COG2, EDRF1, EIF4E, EPB41L3, FAM76A, FKBP1B, FXR1, FYCO1, GYG1, HINT1, HPS3, IFT38, INTS3, IRF1, ITGA6, KIDINS220, KIF1B, LTAP1, MIEF1, MLH1, NTM, PARP6, PHGDH, PPFIA4, PPFIBP2, QTGAL, RAD1, RBM5, REST, SH3YL1, SIPA1L1, TRIM33, ZNF121, ZNF195, ZNF573, ZNF614, ZNF664

Column: 41467_2021_20979_MOESM6_ESM.xlsx-SACS6_H3K4me3_H3K27me3-UNIQUE_GENES
Caption: exons are slightly more enriched in 5mC and histone acetyl marks, such as H2AK5ac, H3K1**4**  Supplementary Data 4
Genes (20): ADM, C3, CORO6, CRACR2B, EML3, ITGA2B, LMTK1, LTBP4, MCAM, MLLT6, PPP1R13L, PRRT3, RINL, RNF207, SCARF2, SEMA5B, SHROOM1, TGFB1I1, TGOLN2, ZGPAT

Column: 41467_2021_20979_MOESM6_ESM.xlsx-SACS7_H3K14ac_H3K9ac-Unnamed_11
Caption: exons are slightly more enriched in 5mC and histone acetyl marks, such as H2AK5ac, H3K1**4**  Supplementary Data 4
Genes (72): ABI1, ADGRL3, AKAP1, ANXA11, APBB3, ARHGAP44, ARIH2, CACNA2D2, CAMKK2, CASTOR1, CERS4, COPRS, CSNK1A1, DAAM1, DNM2, DOCK9, EFEMP1, ERBB2, ERGIC3, FAM168A, FHOD3, FRYL, GFRA1, GPHN, HNRNPA1, KIAA0513, KIAA1217, KSR1, LRCH3, MADD, MATR3, MBNL2, MEF2D, MEMO1, MPPE1, MTHFD2, MTSS2, MYO5A, NAV3, NDUFA3, NFE2L1, NR1H3, PDCD6IP, PFKM, PFKP, PKIG, PPP4R1, PROM1, RAB3GAP1, RARG, RPS9, SAP30BP, SDCCAG8, SHFL, SIDT2, SLC12A8, SLC44A2, SLC5A6, SPAG9, SPRED3, STAM, STAP2, STIM1, STK38L, SYNE2, SYTL2, TAMM41, TCF7L2, U2AF1L4, VAV3, ZNF569, ZNF621
